Paper: PMC12383354
Source: Rummagene, which extracts columns of genes from supplementary tables. Genes are given as human symbols even where the study used another organism, and not in the table's order.

Column: biomedicines-13-01845.nxml-Table_1-Primer
Genes (5): MYB, AHSP, CDK6, PIM1, VCL
